Paper: PMC10649545
Gene lists read by software from the paper's tables and supplementary files (Rummagene). Names were converted to human gene symbols, whatever the organism studied; row order is not kept.

Column: molecules-28-07357.nxml--Common_Name
Caption: targets of three compounds, as shown in Figure 2. The targets are shown in **Table 2**  The screened targets using VennyPublic ProteinKCNH2PIK3CAADRA1DADRA1AADRA1BPIK3CGHTR1ASLC6A4CCR3HTR2AADORA2AF10PIK3CBMAPK14AURKAPDE5APDE4BPRKCBSIGMAR1ADRB2ADRB1CFDAURKBADORA1RPS6KB1PIM1
Genes (26): ADORA1, ADORA2A, ADRA1A, ADRA1B, ADRA1D, ADRB1, ADRB2, AURKA, AURKB, CCR3, CFD, F10, HTR1A, HTR2A, KCNH2, MAPK14, PDE4B, PDE5A, PIK3CA, PIK3CB, PIK3CG, PIM1, PRKCB, RPS6KB1, SIGMAR1, SLC6A4
